Paper: PMC12448108
Gene lists read by software from the paper's tables and supplementary files (Rummagene). Names were converted to human gene symbols, whatever the organism studied; row order is not kept.

Column: NIHMS2062683-supplement-MMC1.docx-0-Gene_symbol
Genes (22): CALB2 SOX9 CD68 FGFR3 FSD1L DDX4 SPOCD1 HSPA1B CYP11A1 GAPDH UTF1 CSF3 SOX17 HERC5 DSG2 SMOC1 PTBP2 CCN2 HES1 ACTB TKTL1 MKI67
